Source: Rummagene, which extracts columns of genes from supplementary tables. Genes are given as human symbols even where the study used another organism, and not in the table's order.

Genes (10): APOB MRC1 OASL CELSR2 TOMM40 CETP LIPC LPL WDR1 BCHE
Column: 1471-2350-12-123.nxml--Closest_Gene
Caption: The multivariate analysis identified a total of 766 SNPs in **1**  Summary of SNP associations (based on multivariate p-value of < 5 × 10-8)CELSR2APOBBCHEWDR1IntergenicLPLMRC1OASLLIPCCETPTOMM40

Paper: PMC3189113
